Gene lists read by software from the paper's tables and supplementary files (Rummagene). Names were converted to human gene symbols, whatever the organism studied; row order is not kept.

Genes (1036): POGZ KDM1B ZNF335 FBF1 DOCK7 ADGRG4 MAP1A LILRB2 CLSTN1 ZNF280B AMTN SPATC1L ADNP2 FAM117B LMAN1 PEX5L ARID1A ZNF551 OR7E24 AHRR HTT ARHGAP10 HOXC9 ERBB4 C2CD3 AP1B1 PTCRA GYPA TSLIG2 SAP25 DOCK10 KMT2C CDAN1 SLAIN2 TRIM36 PDE1B IGHMBP2 ZNF256 IRAK1 TACC2 TECPR1 FNBP4 HEXA ZBTB32 PLEKHM3 REXO1 WDR47 SLC41A1 ABI3BP WAC POM121C CCNDBP1 SLC6A7 EXO1 MAP3K10 KCTD8 WAS TXLNB STIM2 GSTT2 RECK PHF21B SH3TC1 DNAH3 MRM1 KLF13 ARID1B ALS2CL PPFIA3 RFLNA KANK2 TGFB1I1 SMARCC1 DNAH1 CD68 ZMYM1 TNRC6B HEATR4 MAP1B USP6 ZNF276 PALLD IRF2BP1 ACTMAP SLC8A3 RC3H2 RAP1GAP2 HSPH1 INTS9 UNCX KIAA0586 HEXB NR4A2 PRRC2A CREB3L2 TMEM161A STARD9 HIRIP3 CACNA1E ANKZF1 SAMD4B CLPB OGFR MAGI3 IRX2 HSF5 TLE1 AEBP1 RASAL3 JHY GAL3ST4 RYR1 SOX30 SDHAF2 MAP3K12 INPP4B USP11 USP22 SETD5 PTPRF LMOD2 IRS2 ITM2C BSN CRMP1 DPYSL2 CYP3A7 RBMS1 GPHN NUB1 ZNF541 ARSD CEP63 CYP3A4 TULP4 RPS6KA6 PRR19 SETD2 KANK4 LYSMD4 OBSCN PTPN23 SKOR2 CD8A SENP1 ARHGAP29 BCOR RINL REV3L CHST3 KCNH3 BAG6 LMNTD2 NRL CHRNA4 RNF113B CHST12 MLXIPL ZNF687 FAT4 FOXK2 SYDE1 KIAA1217 PADI2 CASKIN1 DAPK1 EGR2 CEPT1 MDGA2 KIAA2013 LY6G5B EP300 EPB41L3 TRUB2 SPOCD1 USP10 PLA2G4A SPTBN1 NEUROD1 TRAF7 MUC16 SEMA4F AFF1 EPG5 KLHL25 SDHC TUBB8 HPS6 DPH7 HOXB3 GARNL3 LARP4B AVP CARMIL2 PABIR2 MACF1 WDR7 OSBP2 REG3G CENPN BRD10 PCIF1 NACA ANK2 SORCS2 GATA6 ZNF469 DBT PHLPP1 LRRC36 SIK3 NCOR2 MUC5B ARHGAP5 MYOCD BIRC6 GRM5 TMEM176B DOCK6 SLAIN1 OR10J4 MYO5C NLGN1 SLITRK1 BICD2 NR1D1 TCF7L2 NLRC5 TET1 MIIP COBLL1 TESK1 TMEM94 SIRT6 KIFC2 CIROZ AHDC1 TLE2 RASSF7 CHAMP1 POLI BMP6 SIPA1L3 FIGN CRYBG3 C3orf70 DXO MSL3 HPDL AMER1 LHX8 DEPP1 SP3 TOPORS CD300LG NES ACR PALM2AKAP2 MMP9 NUP133 SNED1 PRSS55 TENM4 EMILIN3 SEMA6C LILRA4 KLF5 NAA80 PLEKHG1 ANAPC1 RBM46 PLEKHG3 PPP1R35 FRYL SYT9 PDE4DIP MICALL2 ERRFI1 MTBP POLD3 DAB1 RRAS2 FRMD5 HYDIN LYSMD2 KRABD3 EXOC3L1 MMP23B WIPF1 LSM11 MUC3A RIMS1 RIN1 GBF1 MRPL46 MEX3B KLF2 STRC ARSF SERPINA11 CCNF ABI2 AHNAK UPK3B PSD TANC1 DDX42 TSHZ3 SOX10 VARS1 PRR36 OFD1 PRUNE2 OVCH1 ARHGEF19 SPEF2 GPR179 CCDC88B AMPH OXT COL4A6 LILRA1 PTCH1 ANK3 ZDHHC8 SYNE1 ARHGAP33 SHANK1 LILRA5 AUP1 BICRA SMARCA1 MTSS2 MYO16 MRTFA QTRT1 LEF1 UNC5A USP32 VASH1 ARX B3GLCT NEURL1B GPR142 STMN2 PPARGC1B SNAI1 NEUROD4 TIPARP TRAPPC8 JADE2 ROBO4 CACNA1A BRSK2 SMN1 HR SPG7 EIF4G3 FOXS1 MLYCD CREB3L1 GRB10 PHACTR3 PRDM16 MECOM ZFHX4 TOM1L2 POM121 KALRN MAP7D1 CNOT12 NODAL RHOXF2B FAM217B CCDC33 ITSN1 SOS1 ATXN1L F5 KIF13B PYGO2 MXRA5 SCN5A FNDC4 CSDC2 IQSEC3 DCX KIF24 PHRF1 PPP1R3D BEST2 PREX2 NFKB2 ATG9B ENG HRC NIPAL4 COL1A2 PPP1R13B GAB4 CFAP91 PPP1R37 ZNF536 MPP2 KDM2B ARAP3 TADA2B MBD6 SDR9C7 MCOLN1 GP6 LILRA2 SLC6A19 SYDE2 PKHD1L1 SETD1B DUX4 SPTBN5 XPOT DENND1C CPEB4 HOMER3 GPR61 RELB PRSS35 FAM222B SREBF1 NKX2-6 PIK3R6 HIRA LRRC66 ZNF648 XRCC1 SPEG ARHGEF1 MAMLD1 KANSL3 PARS2 SSH1 SMIM33 PATL2 VCAN ZHX2 PSRC1 ASH1L OPRL1 GYS1 MEGF9 SPINT1 NOC4L YJU2B MYNN GFI1 TAB3 COL22A1 CEP97 TSC2 KLHL35 CLMN NFILZ PPIP5K2 CACNA1B HDAC9 ALDH1A1 IRX3 CDIP1 DNAH6 NKD2 VPS13D TRIO ESPL1 KLHL7 NFATC4 DIDO1 USP36 SMTN PCLO ZNF292 PPP1R15B SP5 PRMT2IP MKNK2 PTPN5 ZFP36L2 OSBPL5 SORBS3 LCP2 NPAS4 KDM5B SMAD5 ECM1 TCF7L1 TTN DCTN1 ATAD5 NYNRIN EGFR KIF7 BIRC7 HAGHL RAI1 SAMD4A BTK TMEM255B POP1 AIPL1 VPS33A CABLES2 CSF2 KIF4B SFPQ HNRNPK MALRD1 DMXL2 TBX15 LZTS2 KMT2E CCNE1 SRCAP FCRLA PLEKHA4 MSANTD2 CDCA2 PHF8 SLC27A3 HEG1 HSF1 DDX17 SMCHD1 ADAMTSL1 PBRM1 CTIF ATG2B STAB2 THAP4 NUP62 TET3 ZBTB46 AGAP9 KDM2A SVIP EPHA10 TRNP1 ABI1 GLMP POLQ HSPA12B CD58 CEBPA DLGAP2 GSTT2B OPN4 PKD2L1 SLA2 ARFGEF3 MAGEE1 SHC1 PIGT TSPOAP1 KMT2D ARHGAP27 CHD6 RPTOR HEATR3 SLC7A5 KCP WDR81 SACK1H PUF60 CDKN2AIP KIF21A SLC2A6 NALCN CNGB1 PPP1R3G FRY GTPBP1 EFCAB6 RHOXF2 YEATS2 RAPH1 TMEM209 IGSF5 NEUROG3 BMPR2 ZNF219 INAVA CSNK1G2 BAHD1 ARFGEF1 SEM1 KDM6B CEP89 SPON1 HS6ST3 ANKRD34A CEP170B RP1L1 PHF12 DNAH7 DUSP8 CCDC88C PHETA2 LRRC8D DEFB129 CDX2 MAF TIMD4 PHF21A EFR3B OSBPL3 DISC1 NFE2L1 RNF10 ATG9A USP20 SOWAHA ACBD3 NPAP1 STS FAM13A SP7 MYOM1 NHSL2 TOX2 KIF4A NCBP3 MAP7 TONSL DPP6 UTP3 PIKFYVE OXR1 NTSR2 SLFN12L IFIH1 RABGAP1 SIGLEC1 FMO1 TUBB8B EFR3A NPC1 POLM PHOSPHO1 PLCH1 PRKD1 RERE KMT2A LILRB4 SEMA6A ICE1 CHL1 BBX PRR14L GATA2 ASXL2 NHSL1 ADCY9 UBR5 CRH ZNF554 NCOA6 FARP2 POLR1B GRIN2C MAP7D3 TBC1D17 GPATCH2L YJU2 VN1R1 ECSCR STAC2 CHD7 KCTD12 LRRC23 NKX2-3 NPAS3 MGAM2 C10orf71 AFF3 CCL27 QARS1 FREM1 PWWP3B IL12RB1 SOX8 CAMTA1 EHBP1L1 MYCN HEXIM2 ZMYND15 TBCCD1 ZW10 EXTL1 TSPYL2 HSD3B2 OS9 WDFY3 OSBPL1A GGN PNKD F13B TNRC18 CSF1R PABIR1 RSPH6A SHISA7 KIF6 TMC3 SLC46A2 PPEF2 ANKRD11 ZC3H7A TMEM201 TANGO6 RITA1 HAUS5 ATF6 ARHGEF25 DNAI3 OPLAH HERC2 PRR15 ZNF385C ZNF488 TENM1 KIAA1191 ZNF783 MCM9 GAS2L2 MRPL10 ADAMTS7 PTK2B SIK2 NUP160 LTK NUP93 NHS LPCAT3 DUSP10 NBEAL2 PDXDC1 SAMD11 CSRNP1 ZNF775 PFAS UNC5D AAK1 ZNF623 MBTPS1 BMP2K VEZT ANKRD17 NEURL4 WASL SZT2 RHBDD2 WNK2 UBALD1 SHROOM1 PRR23E ADRB1 SH2B1 ADAMTSL4 HCN4 SEPTIN5 NOP9 CPEB2 SHROOM3 DOCK5 SEMA6B PTGR2 PECR EPB41L4B RIMS2 XIRP1 AXIN2 UNC5C NFKB1 RASAL2 SHISA6 WNK4 STAC GHITM SPATA6 SH2D2A MED12 CYP3A5 RARB HHEX MYC RSPH4A GATA3 SEC23B SRRM1 ZDHHC14 SPEN WDR72 DBNDD2 SOX9 PGAP6 MATCAP1 LENG9 RFLNB MPPED1 CCDC13 TNS2 TGIF1 PPP1R10 ABCA2 HIF3A CCDC188 RBMS2 SOX17 VPS37D SLC5A3 EP400 FASTKD1 ATXN7L2 NSMF BAG3 ZNF496 STAP2 PCARE GABRQ SON PPRC1 FAM186A CYB5D2 DCLK1 ZCCHC8 CFAP276 GPR162 FBXL19 FRMD3 GRID2IP ZDHHC5 TAPBPL SORBS1 CDH22 RBBP8NL ASB5 ZFHX2 SYNGAP1 AP1G1 LAMP1 ASXL3 NCAN ZFP36L1 ZDHHC18 PTCHD4 EMC3 MYOZ2 PSD4 PHLDB1 TNK2 SATB2 LIMD1 DLGAP4 NCKAP5 PTPRT KLF15 PDXK TOGARAM2 CDC42BPG AFF4 VRK3 EYS APLP2 IMPG1 OTOG PRR12 PARD3B GPR83 ADGRG2 POM121L2 PXDNL SOX18 FRMPD1 CYP3A43 USP34 NYAP1 KLF10 DGKK ERMARD DMD METTL27 JPH1 ZNF831 MBD5 PRR30 MACC1 LRRC27 MYO10 KDM7A DAXX MUC6 DBX1 NACAD DYSF RIC8B LILRA3 ANKRD34C COL6A3 RNF167 KLF11 SCRT1 ZNF804A AKT1S1 NEUROG1 DAB2IP FRMPD3 ATAD3B PLD2 KCTD18 HASPIN MAGEL2 TULP2 CDH16 AGPAT3 TMEM247 L3MBTL1 GLIS1 UPK2 LILRB1 ACVR1 GAB1 LRP6 ZNF526 CD248 WNK3 TRIOBP KMT2B NHSL3 SLC4A3 CRAMP1 UNK RELL1 NKPD1 TNFSF9 TBC1D4 HSFY1 ADCY8 FOXN3 ETV5 GNAS SLITRK5 PPP1R13L RAPGEF3 NOL9 PCDH18 FSTL4 FAM13C SEMA6D LRP5 FHDC1 MYOCOS GLB1L3 MED13L AFF2 CLCN2 SYBU PTPN13 TLCD2 DCHS1 TRMT1 MS4A14 CCP110 LYSMD1 PHC2 RAP1GDS1 ESPNL CWH43 MYO15A AP3B1 ETV1 LAMC3 ARHGAP31 RGS3 RADIL CNTLN RAB11FIP1 FLRT2 DCP1A MNT DCAF5 C6orf132 MUC7 SRRM2 BNIP5 POU2AF2 RPS6KL1 IGSF3 TERF2IP DNLZ DPH2 ADAMTS12 HOXB9 ANKLE2 C8orf58 ARHGAP44 STAG3 SCAF4 EOMES CABIN1 ALPK3 MAP2 PRSS8 RRP1 GYS2 CSMD1 GRM1 ADM5 RAB44 DNAH12 SLC19A1 DPYSL3 MAMSTR B3GNT4 CAMTA2 FANCM ZZEF1 MTHFD1L PRUNE1 CREB3 UBN2 ARHGAP40 STK36 ZIC5 KIF1C TLE4 ARHGEF10 SHD BTN1A1 TDRD6 SRMS
Column: EMMM-15-e17094-s010.xlsx-Dataset_EV9-Unnamed_1
Caption: experimentally validated substrates (Materials and Methods; Fig 4A; Dataset EV8). The 1,064 candidates (Dataset **EV9**)  Dataset EV9  Click here for additional data file

Genes (14): MCL1 PA2G4 MYC BLM HSF1 PLK1 NDE1 XRCC4 NFE2L1 FOXM1 CCNE1 RICTOR SREBF2 SOX10
Column: EMMM-15-e17094-s002.xlsx-Dataset_EV8-Dataset_EV8_Experimentally_validated_FBXW7_phosphodegrons_used_to_define_consensus_phosphodegron_CPD
Caption: a CPD sequence derived from experimentally validated substrates (Materials and Methods; Fig 4A; Dataset **EV8**)  Dataset EV8  Click here for additional data file

Paper: PMC10565641
